Source: Rummagene, which extracts columns of genes from supplementary tables. Genes are given as human symbols even where the study used another organism, and not in the table's order.

Genes (507): ABCD3, ABI2, ABR, ACADVL, ACLY, ACOX1, ACP1, ACTN1, ACTR3, ADA, ADAM9, ADD1, ADSL, AHCY, AHI1, AKAP1, ALDH18A1, AMT, ANKRD13A, ANP32B, ANXA1, ANXA2, AP2S1, AP3B1, AP5M1, APLP2, APPBP2, ARCN1, ARF4, ARHGEF5, ARL4A, ARPC1A, ARPC1B, ARPC2, ASAH1, ASB1, ASB6, ATG4C, ATM, ATP13A3, ATP1B1, ATP1B3, ATP5F1C, ATP5MC3, ATP5PB, ATP6V0D1, ATP6V1C1, ATP8B1, ATXN2, AUP1, B4GALT1, BABAM2, BARD1, BBS9, BCL2, BCLAF1, BICRAL, BIRC2, BLVRA, BNIP1, BNIP2, BRAP, BRD2, BTG3, BUB3, BUD31, CAD, CAMSAP1, CAPRIN1, CAPZA1, CAT, CBL, CBX3, CCT3, CCT4, CCT5, CCT7, CCT8, CD58, CD74, CD81, CDC123, CDC7, CDK2, CDK4, CDKL3, CDV3, CEBPZ, CEP70, CFAP410, CGGBP1, CHTOP, CLASP1, CNN3, COPB2, COQ6, COX5A, COX6A1, COX6B1, COX7A2, CPD, CREBBP, CRKL, CSE1L, CSNK1A1, CSTF3, CTBP1, CTBP2, CTDSPL, CUX1, CYFIP1, CYP4B1, DAD1, DARS1, DCAF10, DCTD, DDX1, DDX11, DDX18, DDX21, DEK, DELE1, DGUOK, DLD, DNAJA1, DNAJB12, DNAJC7, DNTTIP2, DSTN, DUT, DYNLL1, E2F3, ECT2, EDEM1, EED, EEF1D, EEF1G, EFNB3, EGR1, EI24, EIF2B2, EIF2S1, EIF2S2, EIF4G1, ELOC, ENC1, ENO1, EP300, EPAS1, ETFA, ETV6, EXOC7, EZH1, FADS1, FAM162A, FBLN1, FDPS, FKBP1A, FUCA1, GALNT1, GALT, GBP2, GDI2, GLRX, GORASP1, GOT2, GPD1L, GPD2, GPI, GRB2, GSE1, GSK3B, GSS, GTF2A2, GTF2E2, GTF3C2, GTF3C5, GYG1, HAGH, HDAC2, HERPUD1, HIBADH, HIF1A, HMGN1, HMOX2, HNRNPC, HSD17B4, HSP90B1, HSPG2, IARS1, ICAM3, IFITM2, IFNAR2, IGFBP3, IL6ST, IMPA1, INPP5D, INPP5E, INTS7, INTS9, IRF2, ISCU, ITGB1, ITGB5, ITPR1, IVD, JADE2, JUN, KANK1, KCNQ1, KDELR2, KIAA0513, KLF13, KMT2A, KPNA2, KPNA4, LAMB1, LAPTM4B, LDHB, LGALS8, LIFR, LMO7, LPP, LRBA, LRRC41, LSM1, LYN, MAML1, MAN2A1, MAP2K1, MAP4, MAPK14, MAPK6, MAPKAPK3, MAPRE1, MARK3, MCFD2, MCM3, MDH2, MEF2C, MFAP1, MKI67, MLF2, MMUT, MRPL3, MRPS2, MSH6, MVD, MYL12A, MYO10, MYO1C, MYO1E, NAP1L1, NDFIP2, NDRG1, NDUFA5, NDUFB3, NDUFS3, NDUFS4, NEDD8, NFATC3, NFIB, NFX1, NFYB, NFYC, NMI, NMRK1, NOL9, NOP53, NR3C1, NSMAF, NUCB1, NUDT3, NUP205, NUP93, OGDH, OPA1, P4HA1, PAICS, PAK1, PAM, PARK7, PARL, PATL1, PCBP2, PCCB, PCGF5, PCM1, PCMT1, PDCD4, PDHB, PDHX, PDIA6, PFN2, PHB2, PI4KA, PIAS1, PICALM, PIGF, PIK3IP1, PIK3R3, PITPNB, PLOD2, PLPP3, PLSCR1, PNPLA8, POFUT2, POLR2H, PPFIA1, PPIA, PPIB, PPM1A, PPP1CC, PPP1R26, PPP2CA, PPP3CC, PPP4R1, PRDM2, PRKAR1A, PRKCD, PRKDC, PRMT2, PSMA2, PSMA4, PSMA5, PSMA6, PSMB1, PSMB2, PSMB3, PSMB7, PSMC1, PSMC3, PSMC5, PSMC6, PSMD1, PSMD11, PSMD12, PSMD14, PSMD5, PSMD6, PSME2, PTH2R, PTPA, PTPN12, PTPN4, PTPRF, PUF60, PUM1, PUS7, PWP1, PYGL, RAB1A, RAB5A, RAC1, RAD23B, RAD54B, RALBP1, RANBP2, RARS1, RBL2, RBM39, RBM6, RBPMS, RDH11, REPS1, RFXAP, RHEB, RHOA, RIDA, RNF4, RPA2, RPA3, RPL11, RPL12, RPL13, RPL32, RPL35, RPLP2, RPN2, RPP14, RSBN1, RSL24D1, RTCA, SCP2, SEC62, SECISBP2L, SEMA3C, SEPHS1, SET, SF3B2, SHMT1, SIAH1, SKIC8, SLBP, SLC11A2, SLC24A3, SLC25A20, SLC25A3, SLC25A40, SLC29A1, SLC7A1, SMAD1, SMAD2, SMAD4, SMARCA2, SMARCA4, SMARCC2, SMPD1, SMPDL3B, SNRNP27, SNRPB, SNRPD3, SNRPF, SNRPG, SNTB2, SON, SORL1, SOS2, SPG7, SPINT2, SQLE, SRD5A1, ST3GAL4, STAM, STAM2, STAT3, STIM1, STOM, SUPT4H1, SURF1, SYNJ2BP, TAF15, TAF3, TAF9, TARS1, TCP1, TDG, TERF1, TFRC, TIA1, TIMM17A, TINF2, TK1, TLK1, TM2D1, TMED2, TMEM248, TMEM41B, TMEM68, TOP2B, TPBG, TPGS2, TRAM1, TRIM23, TRIM38, TRIO, TRIP12, TRMT61B, TSG101, TSPAN5, TTC12, TTC3, TUBB, TUT4, TXN, TYMS, UBC, UBE2N, UBE2V2, UBL3, UCHL3, UFD1, UMPS, UNG, UROD, USP4, USP7, VCL, VCP, VDAC2, WDR37, WDR75, WIPF2, WWP2, XPC, XPO1, XRCC5, XRN2, YBX1, YBX3, YES1, YRDC, YWHAH, YWHAQ, YWHAZ, ZBTB1, ZBTB5, ZBTB7C, ZFR, ZMYM2, ZNF148, ZNF384, ZNF410, ZNF512, ZNF91, ZW10, ZYX
Column: 12864_2015_1935_MOESM2_ESM.xlsx-Sheet1-Gene_Name

Genes (150): ACTR3, ADCY3, ADRM1, AHI1, ALDH18A1, ANKRD13A, ANXA1, AP3B1, AP5M1, ARCN1, ARFGEF2, ASB7, ATG4C, ATIC, ATR, BCAT2, BRF1, BRIP1, BRWD1, CBL, CCT3, CCT7, CDV3, CEP70, CGGBP1, CHD2, CLASP1, CLK1, CLPX, COX15, CPOX, CSE1L, CSNK1A1, CTBP2, CTNND1, DCAF10, DCLRE1C, DICER1, DSC2, DUS4L, DYM, EGLN1, EI24, EIF4A2, ENC1, EXOC7, FAM162A, FIRRM, GIPC1, GPD1L, GPD2, GTF3C5, GYG1, HSD17B2, IFITM2, IL6ST, INTS7, ITCH, KAT6B, LAPTM4B, LIFR, LMO7, LRIG2, LYAR, LYPLA1, MLPH, MVD, MYO10, NAP1L1, NDRG1, NDUFB3, NFYB, NMRK1, NOL9, NOTCH2, NUCB1, ORMDL1, PARL, PATL1, PCCB, PDCD10, PDCD4, PDIA6, PFN2, PITPNB, PKM, PLAAT1, PNPLA8, POGLUT1, POGZ, PPM1A, PPM1B, PPP1CC, PPP1R26, PPP2R2A, PPP4R1, PRC1, PRLR, PRODH, PSMD14, PUS7, RAB11FIP4, RAD54B, RAN, RETREG1, RIDA, RPLP2, RSL24D1, RSPRY1, SEL1L, SIAH1, SLC11A2, SLC25A10, SLC25A40, SMYD3, SNRNP27, SNRPB, SORBS3, SOS2, STAM2, STIM1, SUPT20H, SURF1, SYNJ2BP, TANC1, TDG, TIAM1, TK1, TMEM184C, TMEM248, TMEM258, TMEM68, TPBG, TPMT, TRA2B, UBL3, USB1, VCP, WDR37, WDR75, WEE1, XRN2, YBX1, YWHAQ, ZBTB5, ZFR, ZNF292, ZNF302, ZNF384, ZNF512
Column: 12864_2015_1935_MOESM3_ESM.xlsx-Sheet1-Gene_Name

Genes (7): HMGN1, MYO1E, POFUT2, PSMA4, SLC25A20, TYMS, YES1
Column: 12864_2015_1935_MOESM1_ESM.docx-10-Characteristic

Genes (5): CTNND1, DICER1, GPD1L, TRA2B, ZNF292
Column: 12864_2015_1935_MOESM1_ESM.docx-11-Characteristic

Paper: PMC4595201
